Paper: PMC9942876
Gene lists read by software from the paper's tables and supplementary files (Rummagene). Names were converted to human gene symbols, whatever the organism studied; row order is not kept.

Column: mmc6.xlsx-Receptor-ligand_analysis-Unnamed_4
Caption: cell-cell interactions based on ligand-receptor expression76 and to analyze the cellular crosstalk (Figure S6A; **Table S5**)  Table S5Ligand-receptor pairs as mediators of cell interactions in lesional and non-lesional skin, related to Figures 6 and S6 and STAR Methods
Genes (212): COL1A2 CXCL8 ICOSLG CXCR6 TGFB1 MIF CD40 CD46 LRP6 LAMC1 THBS1 CCRL2 PLA2G2A EFNB2 COL1A1 NRP2 FAM3C CCL3 CCL3L3 TNFSF12 MERTK CD74 EPHB4 EREG MDK NECTIN2 CXCR3 LAMP1 CD70 PODXL COL18A1 COL6A2 LGR4 EFNA5 TNFRSF1A TNC CCR8 TNFSF14 CD55 ICAM3 GRN VCAM1 CTLA4 NECTIN1 VWF TNFRSF10B CD226 TNFSF4 PTPRC PLXNB2 TNFRSF10A CD80 CMKLR1 COL3A1 NOTCH2 IL15 COL16A1 PDGFA CD40LG TNFRSF11B PDCD1 PLD2 DLL1 CXCL10 FCGR2A COL4A1 SELP EFNA1 COL13A1 PLAUR KDR ANXA1 C5AR1 FGF2 ESAM HLA-C CD44 CXCL1 CCL4L2 HLA-DPA1 ANGPT2 HLA-DPB1 CD160 NCR3 CD27 COL5A1 ADRB2 F11R JAM3 WNT2 IL6 PDGFB THY1 AXL SELE COL6A3 COPA DSC2 COL5A3 ACKR3 EPHA4 COL27A1 NOTCH4 CADM3 KLRB1 CD28 IGF1 CCL5 PDGFRA NAMPT CADM1 JAG1 SPP1 HLA-DRB1 EPHA2 LTBR COL4A4 CCL19 CD52 COL15A1 GDF11 DPP4 PDGFRB PROS1 TIGIT CCL8 HLA-E CSF3 CMKLR2 CCL2 ICAM1 COL7A1 SPN EGFR CSF1 CCR7 NRP1 COL11A1 FBN1 LAIR1 CXCL5 FN1 PGRMC2 FPR3 CCL4 CXCL11 SIRPA CCR6 NOTCH3 BTLA COL6A1 IL1B ICAM2 CD2 JAM2 RSPO4 CSF1R HLA-F MMP2 TFRC CCR5 TNFRSF1B COL8A1 CXCL2 IFNG TNFSF15 CD200 F10 COL6A6 TNFSF9 EPHB6 PECAM1 CLEC2B SEMA4A COL8A2 FGFR1 CD47 RSPO1 COL5A2 CCL22 CSF2 PTHLH SELL NOTCH1 CD72 CD6 CD99 EPHB2 TNF DLL4 ICAM4 ADORA2B VEGFA COL6A5 CCR1 PVR COL14A1 TGFB3 COL12A1 TGFB2 ALOX5 TNFSF10 LGALS9 CXCL12 COL21A1 C3 FLT1 OMD FAS COL4A2 CRTAM CD96

Column: mmc6.xlsx-Receptor-ligand_analysis-Unnamed_5
Genes (192): TNFRSF9 MET ESAM NECTIN2 DLL4 IL34 EPHA4 IL15RA IL1A TNFRSF4 CSF3 TNFRSF1A MRC2 RSPO3 CKLF OGN CCL18 CSF1 FZD4 FAM3C CD209 DSG2 LRP1 TNFSF9 CXCR4 HLA-E EFNB2 HRH1 CCL20 NOTCH1 SLC7A1 LCK ACKR1 NECTIN3 SEMA3F CCR4 EPHA2 INHBA CD274 BMP4 CD96 SPN SIRPA NOTCH2 PTN ACKR4 JAM3 GRN VEGFC EFNB1 KLRF1 EPHB2 ITGAL RIPK1 SIGLEC10 COLEC12 IL7 CD70 ICOS SEMA3C CD44 PTPRK SLC1A5 INHBB COPA VSIR TGFBR3 PTH1R TNFRSF1B FAS KLRC1 HEBP1 CCL13 PDGFRB ARF1 TNFRSF10D CCR5 PGF CD40LG TGFB1 PDGFC FLT1 SELL NCAM1 SELE LILRB1 BAG6 LTBR IGF1R SEMA3A FPR1 CLEC2D CCN3 EGFR PTGER4 LGR4 EPHB4 KLRC2 CXCR3 SORL1 CLCF1 MRC1 PDGFD TNFSF13B CCR1 FGF7 SORT1 OSM TNFRSF12A CD80 ALCAM CADM1 P2RY6 TNFRSF25 FASLG ADRB2 DAG1 FZD1 ENTPD1 IL1B CD86 CD200R1 KDR ALOX5AP CXCL9 IL1RN TNFRSF14 ACKR3 CXCL12 CSF1R CCL8 SEMA4C CCL14 RPS19 ANTXR1 RARRES2 BMP2 CD47 CCL19 CADM3 SEMA4D DPP4 EPB41L1 GPRC5B AREG PDCD1LG2 HAVCR2 VEGFA JAG1 SELPLG NCR3LG1 CD226 HBEGF APP PILRA EFNA5 AXL NECTIN1 NOTCH4 CCL23 SIRPG TEK MIF TNFSF10 LILRB2 CSF2 CD58 C3AR1 CD34 VEGFB CCL4L2 LTB GLG1 TIGIT NOTCH3 PDGFRA CCR8 SIGLEC1 FPR3 LIF CXCL16 JAG2 ADGRE5 FGFR1 LILRB4 GAS6 CSF3R CD38 BMP6 PLXND1 IL6 IL15

Column: mmc6.xlsx-Receptor-ligand_analysis-Unnamed_24
Genes (466): ERBB3 GALR2 TNFSF9 COL16A1 NPR1 ADORA2A COL5A3 SELL TGFB1 EDN2 PROKR1 CGA CHRNA7 CCN6 TGFB2 MIF EFNA3 SEMA7A COL24A1 MSTN CRLF2 SCGB3A1 COL6A3 LAMP1 FGF10 IL15 CCL19 FZD6 ICAM2 NGF FLT4 LGR5 COL8A1 LAIR1 KLRG2 AVP WNT7B VWF CCR7 DLL3 FCGR2A NTF3 SCT TG CMKLR2 EPO COL21A1 ICAM1 ACE2 C3 CCK TNFRSF17 FZD9 COL19A1 CSF3 KLRB1 WNT2B IDE CXCL1 PROS1 CCR3 CTLA4 RLN1 EPHA4 KISS1 NTSR1 COL15A1 CXCR2 CSF1R SEMA4A PDGFA PTHLH POMC TNFRSF11B PLXNB1 FGFR2 COPA CDH1 NPR2 COL17A1 MADCAM1 TFRC LAMA3 GFRAL GPR42 FAM3C DSG1 GDNF CADM1 PLD2 COL5A1 TNFSF14 MET RSPO2 COL4A3 CD96 DLK1 TNFSF15 ESAM PPBP CD44 F10 NECTIN1 CX3CR1 MMP2 CXCL11 NRP1 NRG3 ACKR1 XCL1 PECAM1 NPR3 FPR2 BTC RSPO3 COL4A1 WNT4 EFNB2 NCAM1 CADM3 HLA-DPB1 FLT3 CER1 EPHA3 KIR2DL3 CCR2 RSPO4 CCL3L3 CCL21 COL6A5 COL3A1 FGF18 CCL25 DSC1 LEP TYRO3 DSG2 COL9A1 CCL16 COL9A2 BTLA VSTM1 LRP1 CD40LG GH1 COL8A2 TNFSF10 F11R ANXA1 FBN1 GDF9 FN1 COL10A1 CXCL17 TNFRSF10B FGFR1 TNC INSL3 CD80 TGFB3 CSPG4 TNFRSF10A PTGIR CD6 APLNR CCL11 COL2A1 CCR4 ROS1 IFNK FGFR4 SPN LHB PLXNB2 IL37 PODXL HGF CEACAM6 IL6 FGF1 HLA-DQB2 RSPO1 CD28 NPPA ICOSLG CCL2 CD200 APP HLA-B HLA-DPA1 COL14A1 TNFRSF13B LGR4 GRN COL22A1 CD48 NTRK1 ADRB2 COL7A1 CD46 JAG1 ALOX5 EPHB4 FGF17 GRIN2A IL1B EDA TNFSF13 IGF2 CCL22 COL26A1 EPHB3 PYY EGFR FZD7 LTBR WNT1 PLG CCRL2 HLA-DRB1 BMP7 MST1 CXCL5 ASGR2 NOTCH1 COL4A5 WNT7A FGFR3 CD2 CCR5 CCL5 EPHA2 CNR2 CLEC2B CMKLR1 KLRF2 ARTN VEGFA CEACAM5 CXCR6 CD160 COL4A2 CCL4L2 ADORA3 GHRH COL18A1 CALCR GPHA2 PVR SEMA3E SAA1 AGRP CXCL13 CCR1 CD27 TNFRSF1B GPR75 NRP2 FGF5 NCR3 COL9A3 HCRT LGALS9 EPHB2 NRTN C5 CD99 GRP PRL ICAM3 CSF2 GPR19 SSTR1 CXADR TNF IL16 CCL24 TSLP SELE NAMPT COL28A1 COL5A2 PF4 DPP4 NECTIN2 IGF1 GPR37L1 TNFSF4 COL1A1 PLA2G2A PTN NRG1 COL4A4 APELA ADGRV1 COL4A6 HLA-F IGFL2 CXCL3 FPR3 CORT ICAM4 HLA-A ADORA2B FGF7 WNT3A CD70 NOTCH4 LEFTY1 LRP5 EGF COL6A1 CD74 CXCL12 CXCR3 FGF2 PLXNC1 RYK TEK BDNF TNFRSF10C IGFL1 CCL4 FFAR2 BMP2 ACKR2 TBXA2R LILRA4 COL11A2 GPR37 AGT DLL4 ACKR3 NMU NGFR TNFSF12 COL1A2 CD47 CD52 VIP KDR EPHB6 HLA-E GUCY2C IGFL3 AXL CXCL10 FLT1 INHBE EPOR GALR3 COL11A1 IAPP JAM2 PTGER3 ACVR2A PDGFRB CCL8 WNT3 OMD IL13 ERBB4 IL4 GAL TNFSF11 CSF1 GAST GP1BA ANGPT2 IFNB1 NOTCH2 TNFSF18 PDGFB VGF PTPRC RLN2 EPHB1 MDK JAM3 NRG2 HLA-C CD226 CD1D KIT CD40 TNFRSF1A PPY CXCR1 TNFRSF13C CALCB EFNA1 PROK1 FGF19 LRP6 L1CAM PDGFRA PGRMC2 COL13A1 CCR8 IFNL1 ADGRG5 SPP1 CCR6 CXCL8 SELP VEGFD ADIPOQ PLAUR THBS1 CRTAM WNT5A CD72 NOTCH3 VCAM1 COL12A1 CCL3 IFNG THY1 OXT GRIN2D EPHA1 C5AR1 INHA MERTK TNFRSF8 IFNE LAMC1 COL6A2 CCR10 ADCYAP1 LTA ADORA1 EFNA5 CEACAM8 LEFTY2 CALCA CD55 TIGIT FAS CXCL2 PMCH EPHA8 GRIN2B ADM EFNA4 ADGRL1 HLA-G PDCD1 BMP8B DSC2 COL27A1 EREG CCL1 COL6A6 WNT2 GDF11 DLL1 TIMP1 CCL7 CD8A CEACAM1 VTN SIRPA XCR1 FCER2 TTR

Column: mmc6.xlsx-Receptor-ligand_analysis-Unnamed_25
Genes (473): PTH2R WNT4 MST1R AVPR2 TNFSF13 EDAR RIPK1 GPI NOTCH1 CEACAM8 FGF7 SEMA3A C5AR1 LEPR MIF PRL IL1RAPL1 MSTN CSF1 IL17C CXCL6 ROR1 DLK1 GPRC5B ADCYAP1R1 CCL27 HGF PDGFRB GAL CCL5 TGFB1 MC1R EPHB2 IDE ACKR1 PRLR ALOX5AP IL22 SIRPG TGFA IL7 CCR4 IL24 FPR2 ENTPD1 PLXND1 MRC2 NTRK3 KLRK1 LDLR TNFSF9 PILRA HRH4 C5AR2 CR2 ACKR3 XCL1 ERBB3 TNFRSF4 TMEM219 PDCD1LG2 TNFRSF17 FZD10 TNFRSF12A CD83 EGFR LSR TYRO3 EFNB1 ADM2 SEMA3F TNFRSF10D NECTIN1 NECTIN2 RAET1L SEMA6D IGFLR1 OGN MRC1 SLAMF1 CCL26 NODAL RSPO2 ENHO BST2 TNFSF11 EPHA4 CXCR5 KLRC2 CD44 FGFRL1 P2RY6 SIRPA CD226 EPHA7 ASGR1 COLEC12 BMP3 RSPO4 EDNRA KDR BMP6 BMPR1A SCTR TNFSF10 DSC3 NTS CD40LG HCRTR1 IL20 RXFP1 FASLG EPHB1 IL37 LGR4 PSAP VEGFB FZD1 CCL4L2 EPHA3 CCR2 IL1B FAM3C IL33 TNFRSF18 MS4A4A ADIPOQ CCL23 CKLF MCHR1 PROKR1 VEGFC PTH1R ADGRE5 CRIPTO LHCGR CELSR3 ICOS SIGLEC10 CNTF CEACAM6 CD96 CLCF1 OSTN AXL NECTIN3 GRIN2B NRG4 IL16 CSF2 LGR6 CD200R1 ACVR2B GALR1 KIR2DL1 GDF15 HAVCR2 CLEC2A JAM3 IL15RA ESAM CLEC2D LILRB2 CEACAM1 SMO VIPR2 CCL2 MRGPRX2 JAG1 IL1A FGF5 HRH1 FZD5 NMUR1 PDGFD APP CLEC4M ARF1 RSPO1 CXCR3 FGFR3 AVPR1A CADM3 CCKBR ERFE ALCAM KL DSC2 ITGAL IL6 LTBR IL15 SLURP1 RYK RARRES2 IL36B WNT1 IL19 CCL4 IL17A TNFRSF14 YARS1 NGFR CD47 GRPR ROR2 BMP4 HEBP1 IL2 BMP8A MET SEMA4C ANTXR1 EFNB2 CXCL5 KLRC1 PTPRZ1 WNT3A OXTR PDGFC SORT1 INHBB GUCA2B IL17F CD34 FGF9 CD58 L1CAM IL36RN CD86 CXCR4 FZD4 CCL11 NAMPT BDNF CCL3L3 WNT3 FGF23 CXCL9 FLT4 EFNA3 KLRF1 NOTCH4 TGFBR3 ULBP2 NPR1 XPR1 CD177 CD244 NOTCH3 IGF2R AGTR1 ANGPT1 PGF CX3CL1 MC5R DLL4 WNT2 TNFRSF25 NCR3LG1 CCL18 BMP7 BMP2 SEMA3C EPHA6 CELSR2 EPHA2 INHBE SLC1A5 IL34 DDR1 RAET1G ULBP1 KIR3DL1 CCN3 NTRK1 RAET1E ALK CCL19 GDF6 GRN EPHA1 FAM3B CD36 CD22 HLA-E DSC1 IL4 EDA2R VSTM1 NECTIN4 CEACAM5 XCL2 RPS19 ADM LCK GDF10 WNT5B CADM1 MARCO SELPLG FGFR4 EFNA4 CD1D FZD3 PTPRK IL18 ULBP3 RSPO3 TIGIT CCR5 EPB41L1 IL21 PTGER4 LRP1 VEGFA JAG2 SEMA7A PTN EPHA8 PDGFRA CCL28 MICB GDF5 SELE CXCL16 FPR1 CCL7 BMP5 IL13RA2 NPR3 TNFRSF11A AGER GRIN2C OSM FLT1 NOTCH2 DLL3 FGFR2 CCR3 FGF8 NPY5R GPHA2 IL13 WNT11 PTPRS NPPC MICA AREG HCRTR2 TNFRSF9 VSIR SELL TNF ANGPT4 SST CCR8 C3AR1 AMH CADM4 FLT3LG NCAM1 ADGRG5 CD209 WNT5A SPN CCR1 FPR3 CCR10 KIR2DL3 FZD2 CCL8 SCGB3A1 SSTR1 IL11 GHRL CCL14 PROK2 DPP4 CD70 PTPRR LILRB1 KISS1R FGFR1 EPHB3 GHR NTRK2 GDF7 NPR2 LIF EFNA5 ACKR4 SEMA4D ERBB4 VIPR1 CD24 CNR2 CCL20 GDNF INSL3 IL3 TNFSF13B PLAUR EGF CCL13 DSG2 SORL1 CCR7 WNT7A IL5 BTC ADGRG3 TNFSF8 NPY1R HBEGF CALCR NETO2 PRLHR IL26 SEMA4G CD80 EPGN NPY2R ADGRV1 TEK NTF3 SLC7A1 AIMP1 IL10 GDF11 COPA KLRG1 CSF3 IGF1R GPR35 GDF3 APLN TNFRSF1B CCL17 CXCL12 CXCR2 CXCR1 F11R BAG6 TNFRSF1A GAS6 LTB EPHB4 FAS CCL15 FZD8 APLNR EPHA5 CD38 LILRB4 CD274 EFNB3 KITLG CCR9 NRG1 IL36G CAMP ADRB2 KIR3DL2 IL1RN EPOR DAG1 CCL3 GLG1 INHBA CSF3R SIGLEC1 CSF1R

Column: mmc7.xlsx-Gene_signatures-Unnamed_1
Caption: See also Figure S7 and **Table S6**  Table S6Genes included in the gene signature analysis, related to Figures S2, S3, 7, and S7 and STAR Methods
Genes (48): KIF4A HK2 CA9 MRPL13 VEGFA PFKP PSMA7 YKT6 TPI1 GPI CTSV KIF20A MRPS17 NDRG1 CHCHD2 LDHA SLC25A32 P4HA1 DDIT4 ANKRD37 ANLN PGAM1 PNP MRPL15 SHCBP1 HILPDA PSRC1 SLC16A1 TUBA1C MCTS1 MAD2L2 TUBA1B AK3 ENO1 GAPDH MRGBP CDKN3 ADM SLC2A1 LRRC42 MIF UTP11 CORO1C ESRP1 SEC61G PGK1 ACOT7 TUBB6

Column: mmc7.xlsx-Gene_signatures-Unnamed_2
Caption: See also Figure S7 and **Table S6**  Table S6Genes included in the gene signature analysis, related to Figures S2, S3, 7, and S7 and STAR Methods
Genes (12): CXCL10 CCL5 CXCL13 CXCL9 CCL8 CCL2 CCL19 CCL3 CCL18 CXCL11 CCL4 CCL21

Column: mmc7.xlsx-Gene_signatures-Unnamed_3
Caption: See also Figure S7 and **Table S6**  Table S6Genes included in the gene signature analysis, related to Figures S2, S3, 7, and S7 and STAR Methods
Genes (9): CETP CD1D EIF1AY RBP5 CCR6 SKAP1 LAT CD79B PTGDS

Column: mmc7.xlsx-Gene_signatures-Unnamed_4
Caption: See also Figure S7 and **Table S6**  Table S6Genes included in the gene signature analysis, related to Figures S2, S3, 7, and S7 and STAR Methods
Genes (7): CCL19 CCR7 LAMP3 CXCR5 SELL CCL21 CXCL13

Column: mmc7.xlsx-Gene_signatures-Unnamed_5
Caption: See also Figure S7 and **Table S6**  Table S6Genes included in the gene signature analysis, related to Figures S2, S3, 7, and S7 and STAR Methods
Genes (14): TNF IL7 CCL5 IL12B IL1A IL15 MMP12 ADAMDEC1 CCR5 STAT1 CSF2 IL12A IL1B HLA-DRB1

Column: mmc7.xlsx-Gene_signatures-Unnamed_6
Caption: See also Figure S7 and **Table S6**  Table S6Genes included in the gene signature analysis, related to Figures S2, S3, 7, and S7 and STAR Methods
Genes (14): CXCL9 LYZ FBP1 SLAMF8 MMP9 CXCR4 CHI3L1 SPP1 HLA-DQA2 SLAMF7 HLA-DQA1 SERPINA1 AGT CLEC7A

Column: mmc7.xlsx-Gene_signatures-Unnamed_7
Caption: See also Figure S7 and **Table S6**  Table S6Genes included in the gene signature analysis, related to Figures S2, S3, 7, and S7 and STAR Methods
Genes (20): APOC1 IGSF6 AGT CCL18 PLA2G2D SPP1 CHI3L1 CXCL9 CHIT1 POSTN HLA-DQA2 MMP12 HLA-DQA1 MMP9 SERPINA1 SNX10 PLA2G7 ADAMDEC1 HTRA4 SLAMF8

Column: mmc7.xlsx-Gene_signatures-Unnamed_8
Caption: See also Figure S7 and **Table S6**  Table S6Genes included in the gene signature analysis, related to Figures S2, S3, 7, and S7 and STAR Methods
Genes (41): ITGAM HCK SOD2 CSF1R ITGB2 FERMT3 NCF1 SLC15A3 SNX10 LY96 GBP5 HCLS1 CSF2RA HLA-DRB5 EGR2 IGSF6 SLAMF7 MTHFD2 JUNB SCIMP SLAMF8 FPR3 HLA-DQB1 MPEG1 IL10RA SOCS3 CLEC6A RNASE6 ITGAX SERPINE1 RGS1 IL2RG IRF8 RFC1 THEMIS2 PILRA ANPEP CXCR2 CD180 PSTPIP2 CLEC4E

Column: mmc7.xlsx-Gene_signatures-Unnamed_9
Caption: See also Figure S7 and **Table S6**  Table S6Genes included in the gene signature analysis, related to Figures S2, S3, 7, and S7 and STAR Methods
Genes (23): ESF1 LUC7L3 DNAH6 DNAH12 KRT5 CD163 PDCD4 EIF1AY COL3A1 SPP1 DYNC2H1 DSC3 PROM1 POSTN BPIFB1 ZNF841 ZBBX TMF1 MT-ND6 CFH DDX3Y MMP1 CP

Column: mmc7.xlsx-Gene_signatures-Unnamed_10
Caption: See also Figure S7 and **Table S6**  Table S6Genes included in the gene signature analysis, related to Figures S2, S3, 7, and S7 and STAR Methods
Genes (23): PI15 ESF1 IVNS1ABP POSTN MPHOSPH10 IFT80 PNN COL3A1 TARS1 DYNC2H1 ZNF841 CP MT-ND6 LUC7L3 EIF4A2 CD163 CCDC186 DDX21 GCC2 BIRC3 USP47 ZNF845 TMF1

Column: mmc4.xlsx-GA_vs_homeostatic_Th_cells-Unnamed_1
Caption: See also Figure S3 and **Tables S3**  Table S3Differentially expressed genes between cell subsets, related to Figures 3, 5, S4, and S5 and STAR Methods(Sheet 1) GA macrophages versus homeostatic macrophages. (Sheet 2) GA0 macrophages versus GA1 macrophages. (Sheet 3) GA helper T cells versus homeostatic helper T cells. (Sheet 4) GA fibroblasts versus homeostatic fibroblasts. (Sheet 5) GA endothelial cells versus homeostatic endothelial cells
Genes (2011): TXN SDHA AKAP17A EEF1A1 H4C3 SLC35E1 BBLN GAPDH UBC FADS3 PLP2 EEF1D VPS4B CCSER2 PRR13 RPS4Y1 MRPL20 SPOCK2 CNOT2 BAZ1B XBP1 SERPINB1 RAC2 TMEM258 MAP4 XRCC5 CCL5 SELENOS LY6E CDC42SE1 PHF19 ZDHHC18 CD7 PTP4A2 ELOB TGIF1 CRBN REEP5 MIS18BP1 CD74 SBNO1 TSPO NME3 CLTB TLE5 HDGF RBX1 CSNK1A1 SUPT5H EPS15 ETF1 JTB HNRNPA0 KPNB1 KIAA0319L SEMA4D BCL7C RAB8B ARF4 ARL6IP4 HSPE1 RBM6 TNFAIP8 PRP4K CCDC6 CHN1 SRSF10 PSMD8 RABGAP1L LIMD2 SOD1 UBE2M REST MAGOH ARID4A DNTTIP2 FRMD4B RPL17 DNAJB14 TMCO1 C9orf78 ZC3H18 C6orf62 ANAPC5 ELOC MAP2K1 PDCL3 TRAPPC4 COX6B1 SRSF7 AP2M1 HNRNPD RSBN1L VAMP2 MACF1 TSC22D4 CD3D KIF2A ZNHIT1 SP140 FABP5 UBALD2 GTF2I CDC26 HPCAL1 SPSB3 FAM107B ARGLU1 OGA NCOA7 RIPOR2 CD3E C1QBP KIF21A YWHAZ PPHLN1 ATP6V0D1 UBE2B DDX27 CAPZA1 ATF7IP DAD1 HLA-B PSMA5 CEBPB RPS4X STK11 ERP29 EHD1 XRCC6 RPS27L ZNF331 EIF4G2 MYL12A GPX4 CIAO1 SELENOK IER2 GALNT1 SNX3 FOXO1 PAF1 H3-3B IER5 ZEB1 CHMP1B FAM133B TRAF1 ISG20 RNF7 SRI CLEC2B G3BP2 RPL35 CCT5 AHSA1 RALGDS FMNL1 SF3B6 NDRG1 GNL3 KDELR2 SIRAL2 SC5D MED13 GPR35 RBBP6 PCBP1 SSBP4 ENSA ARL6IP1 CDK12 CLIC1 TRIM22 SDF2 AP3M2 SIVA1 CCNL1 DNAJC7 NKTR RNF213 NRBP1 NUSAP1 FYTTD1 RNPS1 TUT7 JPT1 PREX1 CYSTM1 KHDRBS1 LIMA1 PAFAH1B1 SON LPXN ILF3 HLA-DRB1 NSMCE3 CREBBP ZNF292 HCLS1 CAPZA2 UBE2I BCLAF1 GLRX SSR2 LSM8 ESYT2 HMGB1 PSMB6 PRRC2C RAB1A TMF1 AQP3 SNRPE BATF SRPK1 NUCKS1 CHST11 PERP YTHDC1 SSR1 CAST PHLDA1 RPL36 RHOG ATP5IF1 COQ10B ERO1B RPS18 CCDC12 IQGAP1 COX7C GPS2 RORA NDUFS6 PCNX1 RHOF ARL6IP5 LUZP1 SF1 JAML CLEC2D USF2 OAZ1 OXNAD1 ETHE1 ARLN LASP1 COPS9 NFKB2 RBM3 SAFB2 RALA EWSR1 ALKBH5 MT-CO3 TCP1 CIB1 DGUOK TMEM160 SPAG9 SNX6 PCF11 PMF1 YIPF5 RNF181 CEBPZ UQCRFS1 RPL41 SLC6A6 SAR1A PRELID3B VPS29 MT-ND5 PMEPA1 GZMH MPRIP OCIAD2 PPIA HLA-F RPS6KA3 RPL13 SCAND1 SIGIRR PLEKHB2 MYDGF COX6A1 BIRC3 MAP1LC3A SRSF2 KCTD20 CDK13 NFKBIA SNRPB2 TMX4 ATP5ME CEBPD MGAT1 BRK1 JADE2 MAPRE1 MKNK2 HNRNPM RPL34 COX5A TWF2 CCDC186 ZMYM2 ARMCX3 YAF2 RELB ISG15 VAMP5 GLUL GTF3C6 FOSB GADD45A PPDPF IFRD1 UBE2Z TRIM38 DDT RBM25 LUC7L HLA-C HMGN2 G3BP1 ARPC4 ITGA4 EIF2S3 LEPROTL1 CLNS1A SNAP47 TERF2IP MYH9 MXD4 DENND4A AIP TRPS1 CTSD CDC37 PSMD13 SNRPN SKAP1 GMFG HM13 TMEM50A STX11 CCT8 PCGF5 TGFB1 RPL14 RPS15A ABHD17A NOL7 ATP5F1C NCOR1 SFXN1 HSP90AB1 MBP ZAP70 HNRNPU SELENOH CELF1 TRAPPC1 TRIM8 KTN1 PSMD7 RHEB CIRSR PSMA7 FXYD5 UBE2S NUDC AGO2 ASXL1 PPP4C SPTAN1 SLC66A2 YWHAQ KLF6 PLK3 ITGAL MAT2A S100A11 EMC7 MRPS6 TMEM259 DNAJA2 PPA1 DNAJC8 ODC1 PSMB7 TRMT10C ZNF281 NFKBIZ TUBA1B ARAP2 MT-ND2 TOP1 BCL11B CALM1 PHPT1 FTH1 SERTAD1 PSMD12 PTPN2 NDUFB10 MAT2B RAB11A UTRN TNIP1 STAG2 P2RY10 PRKCH TRABD RNF5 EPC1 TCF7 JMY LBH TIAL1 ISCA1 PCMTD1 AAK1 KRAS JOSD1 TLE4 CSNK2B SLC25A3 EFHD2 NFIL3 ALYREF DCXR ARPC1B TOMM7 EMD TMSB4X ZC3H13 NR1D2 SKIL ZC3H15 ZNF207 SRSF4 PSMD11 PSMB3 TNF YTHDF2 OCIAD1 MFHAS1 PPP2CA SRP72 TACC1 ZBTB7A DDX17 RPL7 BOD1L1 FKBP8 KCMF1 CCNI RBMX PSMB9 MAP3K8 ZC3H7A VIM MEF2D OASL IKZF3 ARF1 CDC42 TOMM22 SF3B2 RAP1A MTF2 TKT PAK2 NIPBL CHD7 DHX36 ZBTB1 JUND PTPN22 MAP2K2 ATP5PB HNRNPF IL27RA STRAP SNRPD1 LAMP1 RGCC ADRM1 IDI1 RPL5 NFKB1 PDE7A RNF139 MTCH1 MRFAP1 DERL1 CD8A BCL2A1 AHR TAPBP RIOK3 SMC3 EIF1AX DUSP1 NASP ANKRD28 CYTH1 CXCR4 TTC39C RGS2 TXNL4A NDUFA12 RLF XRN2 BCAS2 PPP1R15A EIF4H NOP53 CYCS NXT1 ATP5MJ CHIC2 PLEKHO1 BCL2 SPCS2 GATA3 GTF3A SSBP1 RPS3A CGGBP1 SERP1 RNF168 SH3GLB1 PSMB2 CD5 ATXN1 JUNB FYB1 DDX39B CD28 MLLT6 PSMC1 RPL7A TC2N GADD45G HSPA1B TIMP1 MAP4K4 TPR EIF4A2 UQCRC2 GYPC ORMDL1 DYNC1H1 COXFA4L3 EIF4E SRSF6 HSP90B1 CASP8 NUP98 NCR3 IDH2 RPS26 EIF5A MORF4L2 OSTF1 EIF3K XRN1 JMJD1C BLOC1S6 RPL29 CMTM3 ASXL2 HERPUD1 USP34 CBLB PFKFB3 SNRPD3 H2AZ2 DRAP1 SYNE2 ITGB1 CCNDBP1 STK4 TUBB4B SMC5 IMPDH2 SLC38A1 RBM38 PDE4A RBM5 ANXA5 SQSTM1 MPC2 HSPH1 NDFIP1 CSNK1G2 MSI2 OST4 ABHD5 CNOT6L SLC16A3 ANKRD13D DUSP2 YPEL3 CCR7 CCDC47 CTCF COPA FNBP4 TM2D3 AURKAIP1 PRMT1 GNAS SF3B1 FOXN3 GNB1 SET HINT1 RPS7 PABPC1 KRR1 UBR5 UFD1 TMEM238 ATP6V0E1 ELL2 ANXA2 CSK RPSA ATP5F1E GNG5 CAPG LSM14A ALOX5AP RIC8A TAGAP CORO1B SAP18 GRPEL1 RPL13A ZFAND5 GRB2 CNN2 KANSL1 TBCB HNRNPA1 SMAP1 TMED2 ATG2A OTUB1 DDIT4 PPP2R2A ERH CAPN2 SMIM26 SRGN CHD2 TMEM243 TANK TSPAN14 JARID2 GADD45B RPL18A TIPARP ZFAND6 FBL RTF1 GBP5 CRYBG1 RANBP2 ZNF394 PKIG PUM1 GALM TPM3 LCK NDUFB9 LYZ TPI1 CD164 BST2 B2M RAB11FIP1 TUT4 ZC3H12A DCP2 ATP5MC2 COX7B PDCD1 PDE4B GOLGB1 CD82 SRRM2 ZBTB35 SSR3 LST1 RBPJ MAX HERPUD2 NR3C1 SELENOT PIK3IP1 CANX HEXIM1 UQCR11 ENTPD1 TBCA RTN4 WDR26 MARCHF7 CAPNS1 TAF10 DDX6 CHD1 RPL22 CDK6 NHERF1 RALGAPA1 VAPA RICTOR NOP56 SLC38A2 NR4A2 UBE2G1 UBE2D2 TMC6 ODF2L GNB2 UBA52 TNRC6B NDUFV2 HNRNPC HSPA8 FUS RBM17 RSRP1 MIDN TLK1 SPTY2D1 ENY2 CLU ARHGAP30 STAU1 RBMS1 YWHAH NEU1 SMARCC1 MARK3 STUB1 MDFIC IL7R INTS6 IRF1 TMEM208 TMPO SUPT4H1 OGT HUWE1 RASSF5 CAPZB TUBA1C MORF4L1 MRPL41 RASAL3 RPL11 SRP14 RORC RALY CTDNEP1 CD47 ZNF706 ANKRD44 ICAM3 SPCS1 N4BP2L2 COX8A CSNK1D ANKRD37 DYNLT1 ITGAE RGS10 BRD4 LRRFIP2 TMED5 ACTN4 TPM4 GNA13 LUC7L3 OXSR1 TNFRSF4 S1PR4 SAR1B RAB21 SH3BGRL PSIP1 RPL36A BCL3 EMB KAT6A B4GALT1 CRIP1 LMO4 POLE3 C19orf53 RPL23 PURA GDI2 NONO SS18L2 RFC1 EIF2S1 MAF1 MTHFD2 STING1 MECP2 BTG1 SLC20A1 PUF60 BICDL1 PPP4R2 BRD1 RANBP1 SMARCA2 HNRNPK KLRB1 FYN MT2A HSPA5 SRP19 FAU VPS28 TIFA NRDC TMED4 MIF ITM2B HLA-DRA P2RY8 HGSNAT RAB2A NDUFB2 FAS EZR CMPK1 LRPAP1 CORO1A PDE4D GOLGA7 NFAT5 CD40LG RAB7A TMEM59 CBX3 PPP1R12A PRKX BDP1 TBC1D10C H2AX STARD7 VAV1 BORCS5 MEAF6 RPS24 PAXX SLFN5 EEF2 ACTR3 TAX1BP1 NDUFB8 RBBP4 VAMP8 ABCF1 HECA MARCKSL1 COPB1 DNAJC3 SP100 PDCD5 DEF6 MGAT4A NSD1 CDC42SE2 STAT5A LYST PHF1 RPS2 CXCR6 SEC11A MT-CYB DNAJB6 PHB2 GPBP1 SUN2 SYF2 UBE2L6 G0S2 PPP1R2 BCL2L11 NCKAP1L DOCK8 GABARAPL2 SELPLG COMMD6 ITM2A RPL19 DNAJC9 LDHB IL2RB NDUFB11 TBL1XR1 YME1L1 PGK1 TLN1 COPE ELF1 HNRNPAB GPR183 GNG2 AKAP9 TCEA1 PNP COXFA4 VCP TOMM20 ARL4A SMARCA5 NDUFA13 NDEL1 TGOLN2 NAA50 RBM8A ACIN1 PTMA FBXW7 IL10RA TM9SF3 BRI3 FKBP11 MAP1LC3B STK24 ATP5MG EIF3H SSNA1 ARHGAP15 AKIRIN1 BTG2 ALG13 ATP6V0B ADAM19 PGAP1 MAP3K2 FXR1 RAB10 HLA-DPB1 CUTA GIMAP7 ARRB2 RPL3 PNPLA8 GTPBP1 PRDM1 NTMT1 PIK3R1 TBCC EVI2B H1-10 SUMO3 SUGT1 CPNE1 ANKLE2 EMP3 TRAM1 CD99 RPS17 TNFRSF25 DCTN3 LMNA WIPF1 PNRC1 ANKRD11 MICOS10 PSMC5 TMED10 PLEKHA3 ID2 RNMT NOP58 PRKAR1A ZFP36 FERMT3 RCOR1 PSMB1 RPL38 APOL3 RPS9 FAM174C ANKRD12 CTR9 TAF1D MAZ GYG1 PABPC4 COX4I1 FKBP1A KDM2A SLC25A5 ARID5A LAX1 CD37 RHOH RARA RPL18 PFDN2 PSMA2 SNU13 CIAO2B TRA2A RNF19A LSM7 SNW1 RPL23A BLOC1S2 MRPS21 PDCD7 APMAP RER1 MED4 CLTA NDUFA6 AKNA PCBP2 AHI1 ASH1L RPL32 FURIN HNRNPUL1 APOBEC3G H2AZ1 BIRC2 RPL8 WAC CD2 RTN3 ACTB MYADM EMC3 ARHGDIB CHMP4A CTSW VPS13C PAG1 SNRPF LAMTOR5 VPS37B TMBIM4 BSG FRG1 CFLAR HNRNPDL RSF1 RPL26 MTDH RAB5C CDKN1A USP16 LMAN1 SIAH2 COTL1 RPS27 RPS12 SMC4 CCDC107 IFI16 CD63 SAT1 PTP4A1 MT-ND3 TNFRSF1B PLEKHA2 PPIB SUMO2 SLC25A6 RB1CC1 YPEL5 MT-CO2 FGFR1OP2 RPS5 SOCS1 RPL31 MDH2 DNAJB1 TMED9 RAP2B C12orf57 UQCRQ COX14 CARD16 DAPK2 RPL7L1 MZT2B TFRC UBA6 STAT4 RCAN3 RPL27 FOSL2 UBE2H NECAP2 PHACTR2 ARPC5 HSPA9 EIF4A1 PRKAR2A CD44 CREBRF GGNBP2 TENT5C APLP2 CD81 C11orf58 RAB5A CTSH ITPKB TMSB10 SUZ12 RPS25 PHF20L1 CTSB RPL12 PSMA1 MIDEAS TXNIP TNFAIP3 TOB2 SCP2 CD69 EID1 PSMB8 ORAI1 ARID4B EML4 IKZF1 POLR2L MT-ND4L CCNH BAX ATP2B1 PHIP PEBP1 NACA UBE2D3 CD46 DYNLRB1 CLPP S100A10 PSMA3 CFL1 JUN SNRPB MED28 SRSF5 CWC25 MYL6 NDUFAB1 KDSR PPP4R3A HELZ PRNP MOB1A POLR1D NDUFB6 SMAP2 DBI UGP2 ANP32B FOXP1 CDC73 PPIL4 PHF3 GNA15 CNBP GRAMD1B RPL9 AP2S1 ATG12 DGKZ CNIH1 QKI NDUFA5 PPM1G CENPC PCM1 HLA-DQA1 DOK2 NMB HLA-E PFN1 REX1BD CUL3 SH3KBP1 ABI1 RNF125 TPT1 SH2D1A DDX5 MT-CO1 UBXN1 BRD2 CCND3 SLC3A2 ATP5PF APRT PSMA4 POLR1H AKIRIN2 NUDT4 UXT MYL12B EP300 SDF4 RILPL2 GOLGA4 GEM SLBP YY1 VDAC1 RPS28 NBL1 LGALS1 SYPL1 SEM1 TTC3 CASP4 TECR ZNF791 POLR2K DDX24 RPL6 ECH1 STK10 PTBP1 DDX46 TMEM70 WDR82 METTL9 ZNF644 RTF2 TMOD3 UBB SNX9 NDUFC2 MT-ND1 RPL4 ARPC3 SNRPD2 RASGRP1 RHOC LTAP1 SYTL3 DNAJC21 CD247 HNRNPL KPNA4 PHLDA2 SH3BGRL3 RPS29 RAB27A SH2D2A RALBP1 SLC2A4RG ANP32A NIBAN1 PJA2 NINJ1 GSTP1 CYRIB CISD2 PRMT2 LMAN2 CDV3 CD3G LRP10 RGS1 PPP1R15B IQGAP2 IVNS1ABP FTL MOB4 CCND2 MAF PIM1 RPL37A PQBP1 RSRC2 COX7A2L DUT RNF10 UFM1 NDUFA2 SSU72 SLU7 PIM2 HEBP2 MPHOSPH10 BRAF JMJD6 TOR1AIP2 TGFBR3 BLOC1S1 YBX1 NSA2 TUBB2A SARAF NEDD8 FKBP5 DNAJC1 CCL20 HIGD2A RPS20 DEGS1 ISCU EIF3F FAM50A ZNHIT3 PRELID1 TRAT1 PPP1R18 COX5B TOP2B HNRNPA2B1 LPIN2 UFC1 PNISR ATP1B3 NCK2 SNRNP200 FKBP4 RAB5IF PBX4 IL2RG RPL37 DCAF7 CIRBP CITED2 PARK7 GZMA CCDC59 SPCS3 ARHGDIA MIER1 NDUFS5 RPS16 LAPTM4A WNK1 SERINC3 ARHGAP45 EIF3E GLIPR1 RPL30 ARIH1 SRPRA GDE1 SEC62 LSP1 PHF20 GSTK1 ATRX PTBP3 TNIP2 MCL1 CD96 IRF2BP2 RPL10A HADHA STMN1 UQCRH APOL6 HNRNPLL TUBA4A KMT2C VCF1 HLA-DQB1 TMBIM6 ATP5PO EED SERPINB9 YWHAE COX17 UCP2 P4HB TRMT112 CDC42EP3 SRSF3 ZC3H12D GZMM CALCOCO2 GLS PCSK7 CDK17 PAIP2 CCNT1 ST13 BPTF PSMB4 PSTPIP1 IK RPS11 FLNA EIF5B KDM5A IFNGR1 GSPT1 DYNLL2 RPS3 PTPN7 NR4A3 SEC61G SYAP1 HSP90AA1 NBEAL1 WAPL COMMD7 PIM3 ARF6 SMG1 SETD2 ZC3HAV1 VOPP1 BUB3 CHD4 BTG3 PABPN1 HIPK1 MACROH2A1 KPNA2 THUMPD1 ANXA1 CCNG2 GLG1 CEP350 PDIA3 BAK1 SMDT1 GHITM MRPL1 USP14 ATP5MC3 CLDND1 IL4R LAT PRDM2 CYBA ADAR OAT SLC75A1 SCAF11 MT-ATP6 JAK1 UBAC2 RAC1 AKAP13 GLUD1 TMEM123 EIF3L IGBP1 GPCPD1 ATP1B1 PBXIP1 STAT5B SRP54 KLF13 AHNAK ZNF267 N4BP1 CCR6 ICOS SPN SSR4 TRIM13 PRXL2C DIAPH1 HNRNPA3 ATP5MK ITK ATP1A1 WTAP SRRT RPS27A CELF2 AREG SP3 PAPOLA PSMG2 OSBPL8 STAT3 PDE3B MRPL57 RO60 ACTG1 IDS NAB1 CERK CSDE1 SIK3 UBE2K BTN3A2 YWHAB HSPD1 PSME2 ASF1A DDX3X EIF1B TAGLN2 PNRC2 PSMC6 EZH2 LAP3 TNFRSF14 EIF3D HOPX TSTD1 SUMO1 H3-3A PRDX5 PPP1R10 TLE3 STK17B PITHD1 IFITM2 CCT7 RNF149 ELOVL5 TMEM248 NANS RTRAF EVL EIF4A3 RPS6 EIF2S2 SRRM1 IL32 SLA MYCBP2 DCTN6 PLAAT4 CKLF ST3GAL1 ATP5F1A CCDC88C SRP9 SFPQ PGAM1 CMC2 UBE2A RPL22L1 SLC7A5 SEC61B ATF4 ATP5F1D STXBP3 ACTR2 UQCR10 BUD31 DAZAP2 DEK ACAP1 ATP6V1F BTF3 MED10 CDK2AP2 PRDX1 SATB1 DYNLT3 CD6 HERC1 SIT1 RNF114 FAM177A1 HMCES COX20 VDAC3 PTPN1 NAP1L1 TSPYL2 UBE2N TRIM28 ATP5F1B RAP1B CAMLG CST7 UBXN4 CTSZ CHCHD10 RPS15 APEX1 PTPRC GCLM RAB18 CSRNP1 NFATC2 NR1H2 ATP6V1G1 BMAL1 USP1 PFDN5 MRPL51 ROCK1 ERO1A RAD21 LUC7L2 RPS21 TMA7 RSL1D1 RACK1 GADD45GIP1 HP1BP3 SELENOF SPEN RNASET2 FIS1 MANF AMD1 TOB1 DDX18 DPP7 MYO1F SURF4 TALDO1 GTF2B GPRIN3 CCL4 RPLP1 RNF166 MXI1 SNRK CREM TUBA1A EEF1B2 CHMP2A UBE2L3 ATP5MF BAG1 BCAP31 SERINC1 VMP1 RPS8 RPLP2 MBNL1 THEMIS CD55 CYTIP ASAP1 KRT10 MRPL34 MTPN RAN POLR3E LARP1 CCT6A GABARAPL1 PDCD10 PIP4K2A KMT2E CSTB SRSF9 FOS NPM1 M6PR RPN2 CYLD ARHGEF1 PSME1 CMIP CD48 STAT1 GPI TRIR TOX4 SF3B5 WDR1 KMT2A BNIP3L TSC22D3 CCT2 USP15 AGFG1 BAZ1A HNRNPH3 RPL36AL ARPP19 BBX GSTO1 CALR UBE2R2 UBL3 CSF2 SUB1 ETS1 CAB39 GNAI3 GPSM3 REL MRPL14 PTGER4 GRAMD1A TMEM165 SQOR TUBB FNBP1 MGST3 RPL28 LCP1 SBDS HLA-A ANAPC11 SDCBP PRPF40A ZEB2 WASF2 RBM39 PTEN HSPB1 RPL27A MOB2 LAPTM5 FBXO34 PARP8 CCT4 PLAUR COX7A2 PCMT1 RPS19 NSD3 CALM3 ARPC2 RAB14 DHX9 MYO1G DSTN TNFRSF18 HMGB2 DOCK10 TAF7 ARID5B MPHOSPH8 WBP11 EDF1 ANXA11 SERF2 KLF2 CTLA4 GBP2 RPL10 NAMPT RBM33 PER1 GRK2 TNFSF10 TXNL1 TBC1D2B RPL35A USP36 DHRS7 TRAF4 RAB6A ANXA6 BHLHE40 RNH1 LPAR6 SIRT2 HLA-DRB5 EIF5 PLIN2 LDHA EHD4 CPD HNRNPH1 TMEM167A RPL21 ENO1 RYBP THRAP3 LAMTOR4 LIMS1 SNRNP70 PPP1CC TGFBR2 DUSP5 GPR65 SMCHD1 GUK1 EIF3M S100A4 SNRPG ZNF800 S100A6 SOD2 CXCR3 EIF3G HNRNPR RPS10 PTGES3 SPPL2A SRSF11 MRPS34 INSIG1 CD4 SLC2A3 NABP1 COX6C ZFP36L1 LITAF USP3 ABCG1 NUFIP2 SLTM EIF1 CTSS WAS RSBN1 PPP2R5C ZFP36L2 RPL39 MBD2 MDH1 ARFGAP3 KIF5B SELENOW TAP1 FAM89B TCF25 GCH1 BZW1 CLK1 NCOR2 EIF3A RUNX1 HLA-DPA1 STOM EIF3J GPR171 TUFM POLR2A ERP44 PNN N4BP2L1 MAPRE2 UQCRB PDCD4 CREBZF GNAI2 NDUFB4 CMTM6 RBL2 DR1 PSAP HCST PRPF38B SERBP1 PKM RAD23A CCT3 DDX21 ARL4C RPS19BP1 HSPA1A SEC11C APBB1IP PPP1CB CALM2 MAP2K3 LGALS3 ATP2B4 PPIG LFNG NDUFA1 TSPYL1 TTC14 RESF1 PDIA6 VASP MT-ND4 OPTN NAP1L4 CEMIP2 KLF3 ANAPC16 HMOX2 CD53 PARP14 HIF1A SYNCRIP ARHGAP9 ITSN2 PSMD2 SOCS3 HBP1 CD52 ARPC5L IFNG EVI2A LRRFIP1 RUNX3 SIRT7 BUD23 PTTG1 EIF2A NDUFA11 PPP1CA MSN PSMD14 TRA2B CHCHD2 RABAC1 PDCD6 CTNNB1 MAPKAPK2 BIN2 WDR33 UBA2 EIF6 IMP3 POLR1E OSTC GCC2 SKP1 ATP6AP2 CHORDC1 PCNP RPLP0 LSM12 NUCLEOLIN FDX1 SLC5A3 DYNLL1 RPL15 ABRACL LTB WDR83OS RHOA ATP5PD SMNDC1 DNAJB9 ADGRE5 SAMSN1 NFE2L2 POMP EIF3I RFTN1 HAX1 ETNK1 METRNL UBL5 TESC RAB8A RPL24 ANP32E ILF2 ZMAT2 CAP1 VDAC2 TRAPPC10 CRADD NOP10 MZT2A NTRK2 PRDX6 RPS14 CTSC CD226 NUB1 EIF4B PA2G4 NARF RPS13 NOSIP ZNF430 ZNRF1 ITGB2 SSB RSL24D1 CACYBP TYMP HMGN1 MAPK1IP1L LBR DNAJA1 CDKN1B RAB9A PSMC4 RPS23 SESN3 CCDC85B USP8 ADSS2 STK17A DUSP4 ARID1B RNF115 WSB1 MAP7D1 KDM6B CKS2 PPP1R16B RWDD1 PRDX2 SAP30
